Source: Rummagene, which extracts columns of genes from supplementary tables. Genes are given as human symbols even where the study used another organism, and not in the table's order.

Genes (1651): AAR2, AASDHPPT, AATF, ABCC1, ABCD3, ABCE1, ABHD10, ABRAXAS2, ABT1, ACACA, ACACB, ACAD9, ACIN1, ACLY, ACOT7, ACOT9, ACSF3, ACTA1, ACTB, ACTBL2, ACTG1, ACTL6A, ACTN1, ACTN4, ADAM10, ADAM15, ADAM9, ADAR, ADISSP, ADRM1, ADSL, AFG2A, AGL, AGO2, AGPAT5, AHCY, AHNAK, AHR, AHSA1, AIFM1, AIFM2, AIMP1, AIMP2, AIP, AK2, AKAP12, AKAP8, AKAP8L, ALB, ALDH16A1, ALDH18A1, ALDH1A3, ALDH3A2, ALDOA, ALG1, ALYREF, ANKRD10, ANKRD28, ANP32A, ANP32B, ANP32E, ANXA1, ANXA2, AP3S1, APEH, APOBEC3B, APOBEC3C, APOBEC3F, AQR, ARAF, ARCN1, ARF4, ARF5, ARGLU1, ARHGAP29, ARHGDIA, ARHGEF7, ARIH1, ARIH2, ARL1, ARL6IP4, ARPC1B, ARPC3, ASL, ASNS, ASPH, ATAD3A, ATG4B, ATP1A1, ATP2A2, ATP5F1A, ATP5F1B, ATP5F1C, ATP5MF, ATP5MG, ATP5MK, ATP5PB, ATP5PD, ATP5PO, ATRIP, ATXN2, AURKAIP1, B2M, BAG2, BAG3, BAG4, BAG6, BCAS2, BCCIP, BCLAF1, BCS1L, BICD2, BIRC6, BMS1, BOLA2, BOP1, BRIX1, BSG, BTF3, BUB3, BUD31, BYSL, C11orf98, C19orf33, C1QBP, C1orf174, C1orf35, C8orf33, CACTIN, CACYBP, CAD, CALM1, CALR, CALU, CAMK2D, CAND1, CANX, CAPN1, CAPN2, CAPNS1, CAPRIN1, CAPZA1, CAPZA2, CAPZB, CARHSP1, CARM1, CARS1, CASP14, CASP3, CAVIN1, CBX3, CBX6, CBX8, CCAR1, CCAR2, CCDC102B, CCDC12, CCDC124, CCDC137, CCDC47, CCDC50, CCDC59, CCDC86, CCDC88B, CCDC9, CCDC92, CCS, CCT2, CCT3, CCT4, CCT5, CCT6A, CCT7, CCT8, CD2BP2, CD44, CD59, CDC20, CDC37, CDC40, CDC5L, CDC73, CDCA7L, CDH3, CDK1, CDK11B, CDK4, CDK5RAP3, CDK9, CDSN, CEP78, CFDP1, CFL1, CGN, CHCHD3, CHD1, CHD4, CHMP1A, CHMP4B, CHTOP, CIAO1, CIAO2B, CISD1, CIZ1, CKAP4, CKB, CLASRP, CLIC1, CLINT1, CLK2, CLK3, CLNS1A, CLTA, CLTB, CLTC, CMBL, CNBP, CNN2, CNN3, CNOT12, COMT, COPA, COPB1, COPB2, COPE, COPG1, COPG2, COPS2, COPS3, COPS4, COPZ1, CORO1B, CORO1C, COX4I1, COX5A, COX5B, COX6B1, COX7A2, COXFA4, CPNE1, CPNE3, CPNE7, CPOX, CPSF3, CPSF6, CPSF7, CPT1A, CRKL, CRTAP, CSDE1, CSE1L, CSK, CSNK1A1, CSNK2A1, CSNK2B, CSRP2, CSTB, CSTF1, CTBP1, CTBP2, CTNNA1, CTNNA2, CTNNB1, CTNND1, CTPS1, CTR9, CTSB, CTSC, CTSD, CTTN, CUL1, CUL5, CUTA, CWC15, CWC22, CYB5B, CYB5R3, CYC1, CYFIP1, DAP3, DARS1, DAZAP1, DBN1, DBNL, DCAF13, DCAF7, DCAF8, DCBLD2, DCD, DCK, DCTN1, DCTPP1, DCXR, DDB1, DDI2, DDOST, DDX1, DDX10, DDX17, DDX18, DDX20, DDX21, DDX24, DDX27, DDX28, DDX31, DDX39B, DDX3X, DDX41, DDX42, DDX46, DDX47, DDX5, DDX52, DDX54, DDX56, DDX6, DECR1, DHCR7, DHX15, DHX16, DHX30, DHX33, DHX36, DHX9, DIMT1, DKC1, DLAT, DLD, DNAJA1, DNAJA2, DNAJA3, DNAJB1, DNAJB2, DNAJB6, DNAJC10, DNAJC7, DNAJC9, DNMT1, DNTTIP2, DPY30, DPYSL2, DSC1, DSG1, DSG2, DSP, DSTN, DUSP11, DUSP23, DUT, DYNC1H1, DYNC1I2, DYNC1LI1, DYNLL1, DYNLL2, DYNLT1, EARS2, EBNA1BP2, ECH1, ECI2, ECPAS, EDC3, EDC4, EEF1A1, EEF1A2, EEF1B2, EEF1D, EEF1E1, EEF1G, EEF2, EEF2K, EFTUD2, EGFR, EIF1AY, EIF2AK2, EIF2B3, EIF2S1, EIF2S3, EIF3A, EIF3B, EIF3CL, EIF3D, EIF3E, EIF3F, EIF3G, EIF3H, EIF3I, EIF3K, EIF3L, EIF4A1, EIF4A2, EIF4A3, EIF4B, EIF4E, EIF4G1, EIF4G2, EIF5A, EIF5B, EIF6, ELAVL1, ELOB, ELOC, ELP1, ELP2, ELP3, EMC8, EMD, EMG1, ENO1, ENY2, EPB41L2, EPB41L5, EPPK1, EPRS1, ERAL1, ERBIN, ERH, ERLIN1, ERO1A, ERP29, ERP44, ESF1, ESRP1, ESRP2, ESYT1, ESYT2, ETF1, EWSR1, EXOSC10, EXOSC2, EXOSC4, EXOSC6, EXOSC7, EXOSC9, EZR, FABP5, FAF2, FAM120A, FAM120B, FAM133B, FAM168A, FAM168B, FAM3C, FAR1, FARS2, FASN, FAT1, FAU, FBL, FBXO2, FBXO22, FBXO6, FBXO7, FCF1, FIP1L1, FKBP8, FLAD1, FLG2, FLII, FLNA, FLNB, FLNC, FLOT1, FLOT2, FLYWCH2, FMR1, FN3K, FN3KRP, FOXK1, FRG1, FSCN1, FTO, FTSJ3, FUBP3, FUS, FXR1, FXR2, G3BP1, G3BP2, G6PD, GANAB, GAPDH, GAPVD1, GAR1, GARS1, GART, GBE1, GCLC, GCLM, GCN1, GEMIN6, GEMIN8, GET3, GET4, GFPT1, GGCT, GLG1, GLRX, GLRX3, GLUD1, GLUL, GMPS, GNAI1, GNAI2, GNAI3, GNAS, GNB1, GNB1L, GNB2, GNL1, GNL2, GNL3, GPD2, GPN1, GPX1, GPX4, GRB2, GRN, GRSF1, GRWD1, GSDMD, GSN, GSR, GSTP1, GSTZ1, GTF2A2, GTF2E1, GTF3C2, GTF3C3, GTF3C5, GTPBP4, GTSF1, GYS1, H1-0, H1-10, H1-2, H1-4, H2AC11, H2AC21, H2AC4, H2AZ1, H2BC11, H2BC12, H3-3A, H3-7, H4C1, HACD3, HADHA, HADHB, HAT1, HBS1L, HDAC1, HDAC6, HDHD5, HEATR1, HERC2, HEXA, HEXB, HEXIM1, HGH1, HIGD1A, HLA-A, HLA-C, HLA-F, HLCS, HMGA2, HMGCL, HNRNPA0, HNRNPA1, HNRNPA2B1, HNRNPA3, HNRNPAB, HNRNPC, HNRNPD, HNRNPDL, HNRNPF, HNRNPH1, HNRNPH2, HNRNPH3, HNRNPK, HNRNPL, HNRNPLL, HNRNPM, HNRNPR, HNRNPU, HNRNPUL1, HNRNPUL2, HOXB4, HP1BP3, HPRT1, HPS6, HRNR, HSD17B4, HSDL2, HSP90AA1, HSP90AB1, HSP90B1, HSPA1A, HSPA5, HSPA8, HSPA9, HSPB1, HSPBP1, HSPD1, HSPE1, HSPH1, HTATSF1, HUWE1, IARS1, IDH1, IDH3A, IDH3B, IFT140, IGBP1, IGF2BP2, IGF2BP3, IK, ILF2, ILF3, IMMT, IMP3, IMP4, IMPDH2, INPP5K, IPO4, IPO5, IPO7, IPO9, IQGAP1, ISCU, ISYNA1, ITCH, ITGA3, ITGB4, ITPR3, ITPRID2, IVNS1ABP, JMJD6, JPT2, JUNB, JUP, KARS1, KCNQ5, KDM1A, KDM3B, KHDRBS1, KHDRBS3, KHSRP, KIAA1671, KIF5B, KIFBP, KLC1, KLHL11, KLHL23, KLHL27, KMT2A, KPNA1, KPNA2, KPNA3, KPNA4, KPNB1, KPRP, KRI1, KRR1, KRT1, KRT10, KRT14, KRT16, KRT17, KRT18, KRT19, KRT2, KRT3, KRT33B, KRT36, KRT5, KRT6A, KRT6B, KRT7, KRT74, KRT77, KRT78, KRT8, KRT85, KRT86, KRT9, LANCL1, LANCL2, LARP1, LARS1, LASP1, LBR, LDHA, LDHB, LEO1, LGALS1, LGALS3BP, LGMN, LIMA1, LLGL1, LLGL2, LLPH, LMNA, LMNB1, LMNB2, LONP1, LORICRIN, LPAR1, LRBA, LRPPRC, LRRC1, LRRC59, LRRFIP1, LSG1, LSM14A, LSM14B, LSM4, LSM6, LSM7, LSM8, LSR, LUC7L2, LUC7L3, LYAR, LYPLA1, LYPLA2, MAGEB2, MAGOH, MAGT1, MAIP1, MAK16, MALT1, MAP2K3, MAP4, MAP4K4, MAP7, MAP7D1, MAPK1, MAPK14, MAPK3, MAPRE1, MARCKSL1, MARS1, MAT2A, MATR3, MBNL2, MBOAT7, MCCC1, MCCC2, MCM2, MCM3, MCM4, MCM5, MCM6, MCM7, MCMBP, MEMO1, MEPCE, METAP1, METTL17, MEX3D, MFAP1, MID1IP1, MIDN, MIF, MISP, MKI67, MKLN1, MLF2, MMS19, MOB4, MOV10, MPHOSPH10, MPHOSPH6, MRPL12, MRPL13, MRPL14, MRPL15, MRPL17, MRPL18, MRPL19, MRPL3, MRPL30, MRPL38, MRPL39, MRPL4, MRPL43, MRPL45, MRPL47, MRPL50, MRPL58, MRPS11, MRPS15, MRPS17, MRPS18A, MRPS22, MRPS23, MRPS27, MRPS28, MRPS34, MRPS5, MRPS7, MRPS9, MRTO4, MSI2, MSRB2, MT-ATP8, MT-CO2, MT2A, MTCH2, MTCL2, MTDH, MTHFD1L, MTHFD2, MTPN, MTREX, MTUS1, MVP, MYBBP1A, MYD88, MYH9, MYL6, MYO1B, MYO1C, MYO1E, MYO6, MYOF, NACA, NACC1, NAP1L1, NAP1L4, NASP, NAT10, NCAPD3, NCAPH2, NCBP1, NCBP2, NCKIPSD, NCOA4, NDRG1, NDUFA10, NDUFA5, NDUFS1, NEDD4L, NEDD8, NEK9, NELFB, NELFE, NEURL4, NFIA, NFIC, NFKB2, NFS1, NGDN, NHP2, NIFK, NIP7, NIPSNAP1, NKAP, NKAPD1, NKRF, NLE1, NME1, NME2, NOB1, NOC2L, NOC3L, NOL10, NOL11, NOL3, NOL6, NOL7, NOL9, NOLC1, NONO, NOP16, NOP2, NOP53, NOP56, NOP58, NOSIP, NPLOC4, NPM1, NPM3, NQO1, NRDC, NSA2, NSUN2, NSUN4, NT5C2, NT5DC2, NTMT1, NUB1, NUCLEOLIN, NUDC, NUDT16L1, NUDT21, NUFIP2, NUMA1, NUP107, NUP133, NUP153, NUP155, NUP160, NUP188, NUP205, NUP210, NUP214, NUP35, NUP37, NUP50, NUP88, NUP93, NUP98, NXN, OLA1, OPA1, OSBPL3, OSBPL9, OTUB1, OXA1L, P3H1, P4HB, PA2G4, PAAF1, PABPC1, PABPC4, PACSIN2, PAICS, PALD1, PALLD, PARD3, PARK7, PARP1, PARP4, PARS2, PBK, PC, PCBP1, PCBP2, PCBP3, PCCA, PCCB, PCID2, PCM1, PCMT1, PCNA, PDCD11, PDCD2L, PDCD6, PDCD6IP, PDCL, PDHA1, PDIA3, PDIA4, PDIA6, PDLIM5, PDP1, PDPR, PEF1, PELO, PELP1, PES1, PEX14, PFAS, PFDN2, PFDN6, PFKL, PFKP, PFN1, PFN2, PGAM5, PGM3, PHB1, PHB2, PHC2, PHF5A, PHGDH, PHLDA1, PHLDA2, PIP4P1, PITHD1, PKM, PKP2, PKP3, PKP4, PLEC, PLS3, PLSCR1, PM20D2, PML, PMPCA, PMPCB, PNN, PNO1, POLDIP3, POLR1B, POLR1C, POLR1D, POLR2A, POLR2B, POLR2C, POLR2E, POLR2K, POLR2L, POLRMT, POM121, POMP, POP1, POTEI, PPA1, PPA2, PPAN, PPAT, PPIA, PPIG, PPIH, PPIL1, PPIL4, PPL, PPM1G, PPM1H, PPP1CA, PPP1CB, PPP1R12A, PPP1R9B, PPP2CA, PPP2R1A, PPP2R2A, PPP2R2D, PPP3CA, PPP4C, PPP4R1, PPP4R2, PPP4R3B, PPP6C, PQBP1, PRDX1, PRDX2, PRDX3, PRDX4, PRDX5, PRDX6, PRKAR2A, PRKCSH, PRKDC, PRKRA, PRMT1, PRMT5, PRP4K, PRPF19, PRPF3, PRPF31, PRPF38A, PRPF39, PRPF4, PRPF40A, PRPF6, PRPF8, PRPS1L1, PSMA1, PSMA2, PSMA3, PSMA4, PSMA5, PSMA6, PSMA7, PSMB1, PSMB10, PSMB2, PSMB3, PSMB4, PSMB5, PSMB6, PSMB7, PSMB9, PSMC1, PSMC2, PSMC3, PSMC4, PSMC5, PSMC6, PSMD1, PSMD10, PSMD11, PSMD12, PSMD13, PSMD14, PSMD2, PSMD3, PSMD4, PSMD5, PSMD6, PSMD7, PSMD8, PSMD9, PSME1, PSME2, PSME3, PSME4, PSMF1, PSMG1, PSMG2, PSMG4, PSPC1, PTBP1, PTBP3, PTCD3, PTGES3, PTMA, PTMS, PTPN11, PTPN2, PTPN23, PUF60, PUM1, PWP1, PWP2, PXN, PYCR1, QARS1, QSER1, RAB13, RAB14, RAB3GAP2, RABGGTB, RAC2, RACK1, RAD23A, RAD23B, RAE1, RAI1, RALY, RAMACL, RAN, RANBP1, RANBP2, RANGAP1, RARS1, RAVER1, RBBP4, RBBP7, RBM10, RBM14, RBM15, RBM22, RBM25, RBM28, RBM3, RBM34, RBM39, RBM4, RBM5, RBM7, RBM8A, RBMX, RBMXL1, RBX1, RCC1L, RCC2, RCL1, RCN1, RCN2, RECQL4, REPIN1, REX1BD, RFC2, RFC3, RFC4, RFC5, RFX1, RGPD5, RGPD8, RING1, RIPK1, RLIM, RNF115, RNF126, RNF14, RNF2, RNH1, RNMT, RNPS1, RO60, RP9, RPA1, RPA2, RPA3, RPAIN, RPF1, RPF2, RPL10, RPL10A, RPL11, RPL12, RPL13, RPL13A, RPL14, RPL15, RPL17, RPL18, RPL18A, RPL19, RPL21, RPL22, RPL22L1, RPL23, RPL23A, RPL24, RPL26, RPL26L1, RPL27, RPL27A, RPL28, RPL29, RPL3, RPL30, RPL31, RPL32, RPL34, RPL35, RPL35A, RPL36, RPL36AL, RPL37A, RPL38, RPL39, RPL4, RPL5, RPL6, RPL7, RPL7A, RPL7L1, RPL8, RPL9, RPLP0, RPLP1, RPLP2, RPN1, RPS10, RPS11, RPS12, RPS13, RPS14, RPS15, RPS15A, RPS16, RPS17, RPS18, RPS19, RPS19BP1, RPS2, RPS20, RPS21, RPS23, RPS24, RPS25, RPS26, RPS27, RPS27A, RPS27L, RPS28, RPS29, RPS3, RPS3A, RPS4X, RPS5, RPS6, RPS7, RPS8, RPS9, RPSA, RRBP1, RRM1, RRP1, RRP12, RRP15, RRP1B, RRP7A, RRP8, RRP9, RRS1, RSL1D1, RSL24D1, RSRC1, RSRC2, RTCB, RTF2, RTRAF, RUVBL1, RUVBL2, S100A10, S100A4, S100A6, SACK1H, SAFB, SAP18, SAP30BP, SARS2, SART1, SART3, SCD, SCD5, SCO1, SCO2, SCRN1, SCYL1, SDC4, SDCBP, SDE2, SDF4, SDHA, SDHB, SEC16A, SEC23A, SEC23B, SEC23IP, SEC24A, SEC24B, SEC24C, SEC61A1, SEC61B, SEL1L, SELENOH, SEM1, SERBP1, SERPINB1, SERPINB12, SERPINB6, SERPINB9, SET, SF1, SF3A1, SF3A2, SF3A3, SF3B1, SF3B2, SF3B3, SF3B5, SF3B6, SFN, SFPQ, SFXN1, SGTA, SH3GL1, SHTN1, SINHCAF, SKP1, SLC16A1, SLC16A3, SLC25A1, SLC25A10, SLC25A11, SLC25A12, SLC25A22, SLC25A3, SLC25A5, SLC25A6, SLC2A1, SLC35E1, SLC39A7, SLC3A2, SLC7A5, SLC7A6OS, SLIRP, SLTM, SMAD1, SMAD2, SMAD4, SMARCA5, SMARCC2, SMARCE1, SMC1A, SMC2, SMC4, SMN1, SMNDC1, SMPD4, SMTN, SMU1, SMURF2, SNIP1, SNRNP200, SNRNP27, SNRNP40, SNRNP70, SNRPA, SNRPA1, SNRPB, SNRPC, SNRPD1, SNRPD2, SNRPD3, SNRPE, SNRPF, SNU13, SNUPN, SNW1, SNX9, SON, SP3, SPAG9, SPATS2, SPATS2L, SPIN1, SPOUT1, SPRR1B, SPTAN1, SPTBN1, SPTLC1, SQOR, SQSTM1, SREK1IP1, SRI, SRP14, SRP19, SRP54, SRP68, SRP72, SRP9, SRRM1, SRRM2, SRRT, SRSF1, SRSF10, SRSF2, SRSF3, SRSF4, SRSF5, SRSF6, SRSF7, SRSF8, SRSF9, SSB, SSBP1, SSR1, SSRP1, SSU72, ST13, STARD7, STAU1, STEEP1, STIP1, STRAP, STRN3, STRN4, STT3A, STUB1, SUB1, SUGP2, SUGT1, SULT1A1, SUMO1, SUMO3, SUN1, SUN2, SUPT16H, SUPT4H1, SUPT5H, SURF2, SURF6, SYNCRIP, TACO1, TAF15, TARDBP, TBC1D15, TBCB, TBCD, TBL3, TCF25, TCF7L1, TCOF1, TCP1, TDP1, TECR, TES, TEX10, TFAM, TFG, TFRC, THNSL1, THRAP3, TIAL1, TIMM50, TIPRL, TJP1, TJP3, TK1, TKT, TMA16, TMED10, TMED7, TMED9, TMEM165, TMEM209, TMPO, TNFRSF18, TNPO1, TNRC6A, TOM1, TOP1, TOP2B, TOPORS, TPI1, TPM1, TPM2, TPM3, TPM4, TPR, TPT1, TRA2A, TRA2B, TRAFD1, TRAP1, TRAPPC2L, TRIM25, TRIM27, TRIM28, TRIM32, TRIM38, TRIM47, TRIM56, TRIM72, TRIOBP, TRIP10, TRIP12, TRIP6, TRIR, TRMT10C, TRMT112, TRNAU1AP, TRRAP, TSG101, TSLIG3A, TSR1, TTC4, TUBA1C, TUBA4A, TUBB, TUBB2A, TUBB3, TUBB4A, TUBB4B, TUBB6, TUBB8, TUFM, TXN, TXNDC12, TXNDC5, TXNL1, U2AF1, U2AF2, U2SURP, UBA1, UBA3, UBAP2, UBAP2L, UBASH3B, UBE2I, UBE2L3, UBE3A, UBL4A, UBL5, UBQLN1, UBR4, UBR5, UBTF, UBXN1, UCHL5, UGGT1, UPF1, UQCRC1, UQCRC2, UQCRFS1, UQCRH, USO1, USP10, USP11, USP14, USP15, USP36, USP5, USP7, USP9Y, UTP11, UTP14A, UTP15, UTP18, UTP20, UTP25, UTP3, UTP4, UTP6, VAPA, VARS1, VARS2, VCP, VDAC1, VDAC2, VGF, VPS13C, VPS28, VPS35, VPS4B, WBP4, WDR12, WDR18, WDR3, WDR36, WDR43, WDR46, WDR5, WDR55, WDR6, WDR74, WDR75, WDR82, WRAP73, WRNIP1, XAB2, XPO1, XRCC5, XRCC6, XRN2, YBX1, YBX3, YLPM1, YTHDC1, YTHDF1, YWHAB, YWHAE, YWHAG, YWHAH, YWHAQ, YWHAZ, YY1, ZBTB20, ZC3H18, ZC3HAV1, ZC3HAV1L, ZCCHC17, ZFAND5, ZFR, ZNF326, ZNF451, ZNF512, ZNF622, ZNF771, ZNG1F, ZNRD2, ZRANB2
Column: NIHMS2194827-supplement-Data_S2.xlsx-6_RPN11_nonXL_protein_ID-Gene

Genes (21): AURKB, BPY2C, CDKN1A, CFHR1, DDR1, DNAH12, FOXG1, H2AC15, H3-3B, H3C13, H3C3, IVNS1ABP, MAP2K4, MED1, MED14, OR1F1, RGPD6, SCYL1, SERF1A, SLC4A7, SLC67A1
Column: NIHMS2194827-supplement-Data_S2.xlsx-7_RPN11_inSituXL_vs_WT_inSituXL-Unnamed_38

Genes (8): AURKA, CT47A5, DNAH12, FOXG1, H4C3, MED1, OR1F1, SLC67A1
Column: NIHMS2194827-supplement-Data_S2.xlsx-7_RPN11_inSituXL_vs_WT_inSituXL-Unnamed_39

Genes (5): AURKA, H2AC16, H2BC8, H3C4, MED1
Column: NIHMS2194827-supplement-Data_S2.xlsx-7_RPN11_inSituXL_vs_WT_inSituXL-Unnamed_40

Genes (5): CT47A6, H2AC16, H3C4, H4C3, MED1
Column: NIHMS2194827-supplement-Data_S2.xlsx-7_RPN11_inSituXL_vs_WT_inSituXL-Unnamed_41

Genes (5): CT47A7, H2AC17, H2BC10, H3C6, H4C4
Column: NIHMS2194827-supplement-Data_S2.xlsx-7_RPN11_inSituXL_vs_WT_inSituXL-Unnamed_43

Genes (1881): AAMP, AAR2, ABCD3, ABCE1, ABCF2, ABI2, ABRAXAS2, ABT1, ACACA, ACACB, ACAD8, ACADSB, ACSL5, ACTC1, ACTG1, ACTL6A, ACTN1, ACTN4, ACTR1A, ACTR2, ACTR3, ADAR, ADNP, ADRM1, AFG3L2, AGGF1, AHSG, AIFM1, AIP, AJUBA, AKAP1, AKAP12, AKAP8, AKAP8L, AKIRIN2, ALB, ALDH18A1, ALYREF, ANAPC1, ANAPC10, ANAPC13, ANAPC15, ANAPC16, ANAPC2, ANAPC4, ANAPC5, ANAPC7, ANGEL1, ANKFY1, ANKRD17, ANKRD28, ANKRD44, ANKRD50, ANKRD52, ANKRD54, ANP32A, ANP32B, ANP32E, ANXA2, AP2M1, APBB1, APBB2, APEH, APLP2, APMAP, APOBEC3C, APOBEC3F, APP, APTX, ARCN1, AREG, ARFGAP1, ARHGAP12, ARHGAP27, ARHGEF10, ARHGEF2, ARHGEF5, ARHGEF7, ARID3A, ARIH1, ARIH2, ARL2, ARL6IP4, ARMCX3, ARPC1B, ARPC4, ARRB2, ASB3, ASCC1, ASCC2, ASCC3, ASPH, ASPSCR1, ATAD1, ATAD3A, ATAD3B, ATE1, ATG3, ATP1A1, ATP2A2, ATP5F1A, ATP5F1B, ATP5F1C, ATP5MK, ATRX, AVEN, B3GALT6, B3GAT3, BABAM1, BABAM2, BACC1, BAG2, BAIAP2, BANF1, BANK1, BAZ2A, BBX, BCCIP, BCKDK, BCLAF1, BEND3, BIN3, BMS1, BOLA2, BOP1, BPTF, BRAP, BRCC3, BRD7, BRF1, BRIX1, BSDC1, BSG, BUB3, BYSL, C11orf98, C12orf57, C1QBP, C1orf35, C3, C5orf15, C5orf22, C5orf24, C8orf33, CACTIN, CAD, CALM1, CALR, CALU, CAMK1, CAMK2D, CAMSAP2, CANX, CAPN1, CAPN2, CAPNS1, CAPRIN1, CAPZA1, CAPZB, CARD8, CASC3, CASK, CAV1, CAV2, CAVIN1, CAVIN3, CBL, CBLL1, CBX1, CBX3, CBX4, CBX5, CBX8, CCAR2, CCDC124, CCDC47, CCDC59, CCDC6, CCDC86, CCDC9, CCDC97, CCND1, CCNT1, CCT2, CCT3, CCT4, CCT5, CCT6A, CCT7, CCT8, CD2BP2, CD44, CDC123, CDC16, CDC23, CDC26, CDC27, CDC34, CDC37, CDC42, CDC5L, CDC73, CDCP1, CDH1, CDH3, CDK11B, CDK5RAP3, CDK9, CDKN1A, CEBPB, CENPB, CEP170, CEP43, CERT1, CETN2, CFDP1, CFL1, CGGBP1, CHAMP1, CHCHD1, CHCHD4, CHD1, CHD1L, CHD3, CHD4, CHLSN, CHPF, CHST6, CHTF18, CHTF8, CIAO1, CIAO2A, CIAO2B, CIAPIN1, CKAP4, CKAP5, CLIC1, CLINT1, CLNS1A, CLSPN, CLTC, CMSS1, CNBP, CNN2, CNN3, CNOT1, CNOT12, CNOT3, COL12A1, COPA, COPB1, COPB2, COPE, COPG1, COPG2, COPRS, COPS2, COPS3, COPS4, COPS5, COPS6, COPS7A, COPS7B, COPS8, COPS9, COPZ1, CORO1B, CORO1C, COX4I1, COX5A, COX5B, COX6B1, COX6C, COX7A2L, COXFA4, CPD, CPSF1, CPSF2, CPSF3, CPSF4, CPSF6, CPSF7, CPT1A, CRBN, CRELD2, CRTAP, CSDE1, CSNK2A1, CSNK2A2, CSNK2B, CSPG4, CSPG5, CSTA, CSTB, CSTF1, CTC1, CTCF, CTDP1, CTNNA1, CTNNB1, CTNNBL1, CTNND1, CTPS1, CTR9, CTSB, CTSC, CTSD, CTSL, CTSZ, CTTN, CTU1, CTU2, CUL1, CUL3, CUL7, CUL9, CYC1, CYFIP1, DAG1, DAP, DAP3, DBN1, DBNL, DBR1, DBT, DCAF1, DCAF16, DCAF7, DCAF8, DCD, DCK, DCTN1, DCTN2, DCTPP1, DCUN1D4, DCUN1D5, DDA1, DDB1, DDB2, DDHD1, DDOST, DDRGK1, DDX17, DDX18, DDX21, DDX23, DDX24, DDX27, DDX28, DDX39B, DDX3X, DDX3Y, DDX41, DDX42, DDX46, DDX47, DDX5, DDX52, DDX54, DDX55, DDX56, DEF8, DEK, DERL1, DGAT1, DGCR8, DHPS, DHRS2, DHX15, DHX16, DHX29, DHX30, DHX32, DHX36, DHX38, DHX57, DHX9, DIABLO, DICER1, DIMT1, DIPK2A, DKC1, DLD, DLST, DNAAF10, DNAJA1, DNAJA2, DNAJA3, DNAJB11, DNAJB6, DNAJC10, DNAJC11, DNAJC16, DNAJC21, DNAJC9, DNMBP, DOCK7, DPY30, DR1, DRAP1, DRG2, DSCC1, DSP, DUS1L, DUS2, DUSP11, DYNLL1, DYNLL2, EAPP, EBNA1BP2, EDC4, EEF1A1, EEF1B2, EEF1D, EEF1G, EEF2, EEF2K, EFTUD2, EGFL7, EHF, EHMT2, EIF1AX, EIF1B, EIF2AK2, EIF2AK4, EIF2B1, EIF2B3, EIF2B4, EIF2S1, EIF2S2, EIF2S3, EIF3A, EIF3B, EIF3C, EIF3D, EIF3E, EIF3F, EIF3G, EIF3H, EIF3I, EIF3J, EIF3K, EIF3L, EIF3M, EIF4A1, EIF4A2, EIF4A3, EIF4B, EIF4E, EIF4G1, EIF4G2, EIF5, EIF5A, EIF5B, EIF6, ELAVL1, ELFN1, ELFN2, ELOA, ELOB, ELOC, ELP1, ELP2, ELP3, ELP4, EMD, EML2, EML3, EML4, ENO1, ENTR1, EPB41L5, EPCAM, ERAL1, ERBIN, ERCC6L, ERCC8, ERGIC3, ERH, ERI1, ERLIN1, ERLIN2, ERO1A, ERRFI1, ESF1, ESRP1, ETF1, ETV5, ETV6, EXD2, EXOG, EXOSC1, EXOSC10, EXOSC2, EXOSC3, EXOSC4, EXOSC5, EXOSC6, EXOSC7, EXOSC8, EXOSC9, EZR, FAAP100, FAF1, FAF2, FAM120A, FAM120B, FAM162A, FANCB, FANCL, FAR1, FASN, FASTKD2, FAT1, FBL, FBXL6, FBXO11, FBXO2, FBXO22, FBXO3, FBXO30, FBXO7, FCHSD1, FGF2, FHL3, FIP1L1, FKBP10, FKBP8, FKBP9, FLCN, FLII, FLNA, FNBP1, FNBP1L, FNBP4, FOCAD, FRG1, FRYL, FTO, FTSJ1, FTSJ3, FXR1, FZR1, G3BP2, GAA, GALNT2, GALNT3, GALNT5, GANAB, GAPDH, GAPVD1, GAR1, GATAD2A, GATAD2B, GDF15, GEMIN5, GGH, GGNBP2, GHITM, GIGYF1, GIGYF2, GLCE, GLG1, GLI4, GLRX3, GMEB2, GNL1, GNL3, GNL3L, GNPTAB, GOLGA2, GOLIM4, GOLM1, GOLM2, GOPC, GPATCH4, GPC1, GPC4, GPN1, GPN2, GPN3, GPRASP2, GPS1, GRB2, GRSF1, GRWD1, GSN, GSPT1, GTF2A2, GTF2E1, GTF2E2, GTF2F1, GTF2F2, GTF2I, GTF3C1, GTF3C2, GTF3C3, GTF3C4, GTF3C5, GTPBP1, GTPBP10, GTPBP2, GTPBP4, GTSF1, GYS1, H1-0, H1-10, H1-4, H2AC20, H2AC21, H2AZ1, H2BC26, H2BC4, H3-3A, H3-7, H3C1, H3C15, H4C1, HACD3, HADHA, HADHB, HARS1, HARS2, HBA2, HBS1L, HDAC1, HDAC2, HDAC6, HDGF, HDGFL2, HDLBP, HEATR3, HECTD1, HECW1, HERC2, HEXA, HEXB, HEXIM1, HLA-A, HLA-C, HMGA1, HMGA2, HMGB1, HNRNPA0, HNRNPA1, HNRNPA2B1, HNRNPA3, HNRNPAB, HNRNPC, HNRNPCL3, HNRNPD, HNRNPDL, HNRNPF, HNRNPH1, HNRNPH2, HNRNPH3, HNRNPK, HNRNPL, HNRNPLL, HNRNPM, HNRNPR, HNRNPU, HNRNPUL1, HNRNPUL2, HOMEZ, HOXB8, HP1BP3, HRNR, HS2ST1, HSD17B10, HSP90AA1, HSP90AB1, HSP90B1, HSPA1A, HSPA4, HSPA5, HSPA8, HSPA9, HSPB1, HSPD1, HSPH1, HTATSF1, HUWE1, IBTK, IER2, IFT172, IFT38, IFT54, IFT57, IFT74, IFT80, IFT81, IGF2BP2, IGF2BP3, IK, ILF2, ILF3, IMP3, IMP4, IMPACT, IMPDH2, INPP5K, INTS10, INTS13, INTS14, INTS7, IPO11, IPO5, IPO7, IPO8, IPO9, IQGAP1, IQGAP3, IRS1, ITCH, ITGA3, ITGB1, ITPKC, ITPRID2, IVNS1ABP, IWS1, JUP, KAZN, KBTBD4, KCNN4, KCTD1, KCTD15, KCTD17, KCTD2, KCTD5, KCTD6, KDM4A, KEAP1, KHDRBS1, KHDRBS3, KHNYN, KHSRP, KIF1C, KIF21A, KIF2A, KIF3A, KIF3B, KIF4A, KIFAP3, KIFBP, KLHL27, KPNA1, KPNA2, KPNA3, KPNA4, KPNA5, KPNA6, KPNB1, KRR1, KRT1, KRT10, KRT14, KRT16, KRT17, KRT18, KRT19, KRT2, KRT5, KRT6A, KRT8, KRT9, KTN1, L3MBTL3, LAMC1, LARP1, LARP1B, LARP4, LARP4B, LARP7, LASP1, LDHA, LENG8, LEO1, LGALS1, LGALS3BP, LGALS8, LGMN, LIG3, LIMA1, LIN7C, LLGL2, LLPH, LMNA, LMNB1, LONP1, LOXL2, LRPPRC, LRRC1, LRRC59, LRRFIP1, LSG1, LSM2, LSM3, LSM4, LSM6, LSM7, LSM8, LTBP3, LTBP4, LTV1, LUC7L2, LYAR, MACROH2A1, MACROH2A2, MAF1, MAFG, MAGEB2, MAGOH, MAIP1, MALSU1, MALT1, MAN1A1, MAN1A2, MAN1B1, MAN2A1, MAP1B, MAP4, MAP7, MAP7D1, MAPK1, MAPK14, MAPRE1, MAPRE2, MAPRE3, MAT2A, MATR3, MBD1, MBD3, MCAT, MCCC1, MCCC2, MCM2, MCM3, MCM4, MCM5, MCM6, MCM7, MCMBP, MCU, MDK, MDN1, MELK, MEPCE, METTL15, METTL17, MEX3C, MFAP1, MFAP2, MICAL3, MID1IP1, MINDY3, MKRN2, MMS19, MOB4, MORF4L1, MOV10, MPHOSPH10, MPHOSPH6, MPLKIP, MRM1, MRM3, MRPL1, MRPL10, MRPL11, MRPL12, MRPL13, MRPL14, MRPL15, MRPL17, MRPL18, MRPL19, MRPL2, MRPL20, MRPL21, MRPL22, MRPL23, MRPL24, MRPL28, MRPL3, MRPL30, MRPL37, MRPL38, MRPL39, MRPL4, MRPL40, MRPL42, MRPL43, MRPL44, MRPL45, MRPL47, MRPL49, MRPL50, MRPL53, MRPL54, MRPL58, MRPL9, MRPS10, MRPS11, MRPS12, MRPS14, MRPS15, MRPS16, MRPS17, MRPS18B, MRPS18C, MRPS2, MRPS21, MRPS22, MRPS23, MRPS24, MRPS25, MRPS26, MRPS27, MRPS28, MRPS30, MRPS31, MRPS33, MRPS34, MRPS35, MRPS5, MRPS6, MRPS7, MRPS9, MRTFB, MRTO4, MSH6, MT-CO2, MT-CYB, MTA1, MTA2, MTA3, MTCL2, MTDH, MTERF3, MTERF4, MTIF2, MTMR3, MTNAP1, MTPAP, MTREX, MTURN, MTUS1, MVP, MYBBP1A, MYL6, MYO10, MYO1B, MYO1C, MYO5A, MYO5B, MYSM1, NAA30, NAA35, NACA, NACC1, NADK, NAE1, NAP1L1, NAP1L4, NAP1L5, NARS1, NARS2, NASP, NAT10, NCBP1, NCBP2, NCBP3, NCKAP1, NDE1, NDUFB9, NEDD4, NEDD4L, NEDD8, NEIL2, NEK1, NEK9, NELFA, NELFB, NELFCD, NELFE, NEMF, NFATC2, NFIB, NFIC, NFIX, NFKB2, NFKBIL1, NFS1, NFU1, NGRN, NHP2, NIBAN1, NIFK, NIPSNAP1, NIPSNAP2, NISCH, NKRF, NMD3, NME1, NMT1, NOA1, NOAZFP, NOB1, NOL3, NOP16, NOP2, NOP56, NOP58, NOP9, NPLOC4, NPM1, NPM3, NPW, NRDC, NRP1, NSFL1C, NSRP1, NSUN2, NSUN4, NSUN5, NT5C2, NT5DC2, NT5E, NUCKS1, NUCLEOLIN, NUDC, NUDCD1, NUDT21, NUMA1, NUP107, NUP133, NUP155, NUP160, NUP37, NUP43, NUP85, NUP98, OGDH, OGFOD1, OGFR, OLA1, OSBPL8, P3H1, P3H3, P3H4, P4HA1, P4HB, PA2G4, PABIR2, PABPC1, PABPC4, PACSIN1, PACSIN2, PACSIN3, PAF1, PAIP1, PAK1IP1, PARD3, PARN, PARP1, PARP2, PARP4, PARS2, PATJ, PATL1, PBK, PC, PCBP1, PCBP2, PCCA, PCCB, PCID2, PCNA, PDAP1, PDCD2L, PDCD4, PDE12, PDIA3, PDIA4, PDIA6, PDLIM5, PDP1, PDP2, PDPR, PELO, PELP1, PES1, PEX14, PFDN2, PFDN5, PFDN6, PFN1, PFN2, PGAM5, PGRMC1, PHAX, PHB1, PHB2, PHC2, PHF5A, PHF6, PHF8, PIH1D1, PIK3AP1, PITHD1, PJA2, PKM, PKP3, PLCD3, PLEC, PLEKHM2, PLOD1, PLOD3, PLXNB1, PNKP, PNO1, PNPLA6, PODXL2, POGZ, POLA1, POLA2, POLB, POLE, POLE2, POLE3, POLE4, POLR1A, POLR1B, POLR1C, POLR1D, POLR1E, POLR1G, POLR2A, POLR2B, POLR2C, POLR2D, POLR2E, POLR2F, POLR2G, POLR2H, POLR2I, POLR2J, POLR2K, POLR2L, POLR2M, POLR3A, POLR3B, POLR3C, POLR3D, POLR3E, POLR3F, POLR3G, POLR3GL, POLR3H, POLRMT, POMP, POP1, POP4, POP7, PPIA, PPIB, PPIH, PPIL4, PPM1G, PPM1M, PPME1, PPP1CA, PPP1CB, PPP1CC, PPP1R12A, PPP1R13L, PPP1R15A, PPP1R9A, PPP1R9B, PPP2CA, PPP2CB, PPP2R1A, PPP2R1B, PPP2R2A, PPP2R2D, PPP2R5A, PPP2R5E, PPP3CA, PPP4C, PPP4R1, PPP4R2, PPP4R3A, PPP4R3B, PPP6C, PPP6R1, PPP6R2, PPP6R3, PQBP1, PRDX1, PRDX3, PRDX4, PRIM1, PRIM2, PRKDC, PRKRA, PRMT1, PRMT2, PRMT3, PRMT5, PRPF19, PRPF3, PRPF31, PRPF38A, PRPF39, PRPF4, PRPF6, PRPF8, PRRC2A, PRRC2B, PRRC2C, PSMA1, PSMA2, PSMA3, PSMA4, PSMA5, PSMA6, PSMA7, PSMB1, PSMB10, PSMB11, PSMB2, PSMB3, PSMB4, PSMB5, PSMB6, PSMB7, PSMB9, PSMC1, PSMC2, PSMC3, PSMC4, PSMC5, PSMC6, PSMD1, PSMD11, PSMD12, PSMD13, PSMD14, PSMD2, PSMD3, PSMD4, PSMD5, PSMD6, PSMD7, PSMD8, PSME1, PSME2, PSME3, PSME3IP1, PSME4, PSMF1, PSMG1, PSMG2, PTBP1, PTCD1, PTCD3, PTGES3, PTMA, PTMS, PTPN2, PTPN3, PTPRJ, PUF60, PUM2, PURA, PURB, PUS1, PWP1, QPCTL, QSOX2, QTRT1, QTRT2, RAB1B, RAB3GAP1, RAB3GAP2, RABGGTB, RACK1, RAD17, RAD21, RAD23B, RALY, RAN, RANBP2, RANBP6, RANGAP1, RBBP4, RBBP7, RBCK1, RBFA, RBM10, RBM14, RBM28, RBM3, RBM33, RBM39, RBM5, RBM6, RBM8A, RBMX, RBX1, RCC1L, RCC2, RCL1, RCN1, RCN2, RECQL5, REPIN1, RER1, RFC1, RFC2, RFC3, RFC4, RFC5, RILPL1, RING1, RIOK1, RIOK2, RIOK3, RNF126, RNF138, RNF14, RNF181, RNF2, RNF216, RNF220, RNF31, RNGTT, RNH1, RNMT, RO60, RPA1, RPA2, RPA3, RPAIN, RPAP1, RPAP2, RPAP3, RPL10, RPL10A, RPL11, RPL12, RPL13, RPL13A, RPL14, RPL15, RPL17, RPL18, RPL18A, RPL19, RPL21, RPL22, RPL22L1, RPL23, RPL23A, RPL24, RPL26, RPL27, RPL27A, RPL28, RPL29, RPL3, RPL30, RPL31, RPL32, RPL34, RPL35, RPL35A, RPL36, RPL36A, RPL37A, RPL38, RPL4, RPL5, RPL6, RPL7, RPL7A, RPL7L1, RPL8, RPL9, RPLP0, RPLP1, RPLP2, RPN1, RPN2, RPP14, RPP21, RPP30, RPP38, RPP40, RPRD1A, RPS10, RPS11, RPS12, RPS13, RPS14, RPS15, RPS15A, RPS16, RPS17, RPS18, RPS19, RPS19BP1, RPS2, RPS20, RPS21, RPS23, RPS24, RPS25, RPS26, RPS27, RPS27A, RPS27L, RPS28, RPS29, RPS3, RPS3A, RPS4X, RPS4Y1, RPS5, RPS6, RPS6KA3, RPS7, RPS8, RPS9, RPSA, RPUSD3, RRM1, RRP1, RRP12, RRP1B, RRP9, RSF1, RSL1D1, RUVBL1, RUVBL2, RWDD1, RWDD4, S100A16, SACM1L, SAFB, SAP30BP, SARS2, SART1, SART3, SCG2, SCPEP1, SCYL1, SCYL3, SDAD1, SDC1, SDC3, SDC4, SDF2L1, SDF4, SEC13, SEC16A, SEC23A, SEC23B, SEC24B, SEC24C, SEC61A1, SEC61B, SEC62, SEC63, SECISBP2L, SEH1L, SENP3, SEPSECS, SERBP1, SERPINB9, SERPINC1, SET, SETD2, SETD7, SETX, SF3A1, SF3A2, SF3A3, SF3B1, SF3B2, SF3B3, SF3B4, SF3B5, SF3B6, SFN, SGPL1, SH3GL1, SHARPIN, SHCBP1, SHMT2, SIRT1, SKIC8, SKP1, SLAIN2, SLBP, SLC16A1, SLC25A1, SLC25A11, SLC25A22, SLC25A3, SLC25A5, SLC25A6, SLC38A10, SLC39A7, SLC3A2, SLC4A1AP, SLC7A5, SLC7A6OS, SLIRP, SLTM, SLX9, SMAD3, SMARCA5, SMARCAD1, SMARCE1, SMC1A, SMC3, SMNDC1, SMU1, SMURF1, SMURF2, SND1, SNRNP200, SNRNP40, SNRNP70, SNRPA, SNRPA1, SNRPB, SNRPB2, SNRPC, SNRPD1, SNRPD2, SNRPD3, SNRPE, SNRPF, SNU13, SNX18, SNX27, SNX33, SNX9, SPIDR, SPIN1, SPOUT1, SQOR, SQSTM1, SRBD1, SRP14, SRP19, SRP54, SRP68, SRP72, SRP9, SRPK1, SRPK2, SRRT, SRSF1, SRSF10, SRSF11, SRSF2, SRSF3, SRSF6, SRSF7, SRSF9, SSB, SSBP1, SSR1, SSR4, SSRP1, SSU72, STAU1, STAU2, STC2, STEEP1, STMN1, STMN3, STN1, STRAP, STRBP, STRIP1, STRN, STRN3, STRN4, SUB1, SUGP2, SUMO1, SUMO2, SUPT16H, SUPT4H1, SUPT5H, SUPT6H, SURF2, SURF6, SYNCRIP, TACC1, TACC2, TAF1, TAF15, TAOK2, TARBP2, TARDBP, TARS1, TBC1D4, TBC1D9B, TBCA, TBCD, TBL2, TBL3, TBP, TCF25, TCP1, TCP11L2, TDP1, TDP2, TEAD1, TECR, TEFM, TERF1, TFAM, TFB1M, TFCP2, TFRC, TGM2, THAP12, THBS1, THG1L, THRAP3, THUMPD3, TIAM1, TIFA, TIMELESS, TIMM21, TIMM50, TIPIN, TJP1, TJP2, TJP3, TMA16, TMED10, TMED2, TMED4, TMED7, TMED9, TMEM126A, TMEM154, TMEM160, TMOD3, TNFRSF6B, TNPO1, TONSL, TOP1, TOP3A, TPM3, TPM4, TPP2, TPR, TRA2A, TRA2B, TRAF6, TRIM25, TRIM26, TRIM28, TRIM41, TRIM56, TRIO, TRIP10, TRIP12, TRIP4, TRIP6, TRIR, TRMT1, TRMT10A, TRMT10C, TRMT11, TRMT112, TRMT1L, TRMU, TRNAU1AP, TRUB2, TSN, TSNARE1, TSPYL1, TSR1, TSSC4, TTC27, TTC4, TUBA1B, TUBA1C, TUBA3E, TUBA4A, TUBA8, TUBB, TUBB2A, TUBB2B, TUBB3, TUBB4A, TUBB4B, TUBB6, TUBB8, TUBG1, TUFM, TUT1, TUT7, TXN, TXNDC5, TXNL1, TXNRD1, U2AF1, U2AF2, UBA3, UBAC2, UBASH3B, UBE2I, UBE2R2, UBE3A, UBE3C, UBP1, UBTF, UBXN7, UCHL5, UFD1, UFL1, UGGT1, UHRF1, UHRF2, UIMC1, UNC119B, UNC13B, UPF1, UQCC3, UQCR10, UQCRB, UQCRC1, UQCRC2, UQCRH, UQCRQ, URGCP, URI1, USO1, USP11, USP13, USP15, USP16, USP24, USP4, USP40, USP47, USP5, USP7, USP9X, UTP25, UTP3, UXS1, VANGL1, VAPA, VARS2, VCF1, VCP, VDAC1, VDAC2, VGF, VIRMA, VTI1B, WAPL, WASHC2A, WASHC4, WASHC5, WBP4, WDHD1, WDR11, WDR12, WDR18, WDR3, WDR33, WDR36, WDR55, WDR6, WDR74, WDR77, WDR82, WDR89, WEE1, WRAP53, WRN, WRNIP1, WTAP, WWP1, XIAP, XPC, XRCC1, XRCC4, XRCC5, XRCC6, XRN1, XRN2, XYLT2, YARS2, YBEY, YBX1, YBX3, YLPM1, YTHDC1, YTHDC2, YWHAB, YWHAE, YWHAG, YWHAH, YWHAQ, YWHAZ, ZBTB1, ZBTB10, ZBTB11, ZBTB14, ZBTB21, ZBTB43, ZBTB7A, ZBTB7B, ZBTB9, ZC2HC1A, ZC3H18, ZC3H4, ZC3H6, ZC3H8, ZCRB1, ZFP36L1, ZFP62, ZFP91, ZFR, ZFX, ZFYVE9, ZGPAT, ZKSCAN1, ZKSCAN3, ZKSCAN4, ZKSCAN8, ZNF121, ZNF16, ZNF189, ZNF239, ZNF24, ZNF263, ZNF316, ZNF326, ZNF428, ZNF449, ZNF451, ZNF460, ZNF467, ZNF511, ZNF526, ZNF622, ZNF623, ZNF629, ZNF639, ZNF646, ZNF655, ZNF672, ZNF710, ZNF768, ZNF770, ZNF771, ZNF787, ZNF845, ZNF865, ZNFX1, ZNRD2, ZRANB2, ZRANB3, ZSCAN20, ZSCAN21, ZSCAN29, ZSCAN31
Column: NIHMS2194827-supplement-Data_S2.xlsx-9_PSMB4_nonXL_vs_WT_nonXL-gene_names

Paper: PMC13580404 (part 3 of 5)
